Source: Rummagene, which extracts columns of genes from supplementary tables. Genes are given as human symbols even where the study used another organism, and not in the table's order.

Genes (1702): ZCRB1, HAPLN2, TTF1, MLST8, COX17, ADAT3, MED14, ELP2, VMA12, UTP4, ELOC, CACNB3, ATP5F1A, CCNB1, TCF7, OSBP, THOC7, MRPL33, RRP9, BRD4, POLD3, TIMM9, DKC1, EFTUD2, AIRIM, JAZF1, NUDC, SF3B5, UTP23, NCBP1, PRPF8, SNRPA1, ZBTB11, PSMD7, INHBE, TOP3A, DNAJA3, MAD2L1, H2AC8, SUPV3L1, NACA, RBM17, MYO1H, NVL, RINT1, SLU7, MAX, UQCRFS1, RPL34, MCM4, UTP18, HMGN2, DDX47, TRAPPC1, CLTC, PSMD1, MRPL10, NFYB, MED18, RPL7A, TFDP1, GTF2A2, ATP2A2, NOP9, CCNA2, UBQLN4, NAA20, RRM1, RUVBL1, HAUS4, ATP6V0C, EIF2B2, NDC80, STRAP, RRS1, RPAP1, KIF23, INTS5, CCDC59, CENPK, SIAE, RRP1, EXOSC5, KTI12, TBC1D28, XPO5, DDX10, GINS4, DAP3, LRRC37B, POLR2C, RBM48, PPP1R10, CDCA8, HRK, RPL4, H2BC5, FBLIM1, CSNK1A1, LILRA6, DCTN6, NDUFA13, ELAC2, HUWE1, GTF2E2, DHX8, PPP2CA, EIF3D, ERCC2, POU5F1B, ARPC3, RPL21, PPIL4, LSM4, YEATS2, MAK16, PSMB1, VMA22, CCDC86, EBNA1BP2, RARS1, MRPL45, PSMD13, KCMF1, POLA1, CHD4, H2BC15, RUVBL2, ROMO1, POLR1H, DBF4, TRAIP, EIF2B3, TFIP11, RPL36, DONSON, HNRNPH1, IPO9, TSG101, COASY, TFRC, POLR3H, PSMD12, LSM3, NUP107, RABGGTB, CENATAC, H2AC17, MRPL53, SRSF2, CDK12, RSL24D1, IARS1, SEC16A, TAF6, ATP1A1, SART3, GTF2B, LAMTOR4, COPB2, TTI2, VPS72, INO80B, TIMM23, ANAPC4, ELP4, EIF4G2, PSMB5, DDX56, ACTR1A, VDAC1, GPKOW, HNRNPM, RPLP2, TIPIN, SMR3B, NUTF2, PRP4K, EIF5A, DSN1, SMC2, RPN2, ATP6V1E1, CACTIN, PYROXD1, SRP14, ALG11, HNRNPU, NAA15, ALYREF, PELP1, INTS3, PSMA5, MRPS18A, DNAJC8, SLC7A6OS, WDR70, TCAF2, CDC23, RPL17, FNTA, TOP1, GET3, SNAPC2, RFC2, ANGPT4, BNIP1, H2AC11, NAPA, POLR1E, SS18L2, PSMD14, RBMXL1, DTL, BRD8, VARS2, SETD1A, PABPC1, GON4L, TMED2, XAB2, LIN52, RPL22, GUK1, DNM2, SARS2, LYRM4, ORC3, NUS1, PAXBP1, RRN3, RPL27, WDR36, PSMD6, HGS, CDC37, UBE2N, KCNJ12, ACTR2, PRMT5, DNMT1, RTEL1, SRSF7, RPS9, ABCE1, C1QBP, ZNF830, ABCF1, FTSJ3, EIF3G, TAF7, RBX1, SNW1, E4F1, NCAPH, LSM11, CHERP, CDC42SE1, COQ4, HAUS5, ARGLU1, CCT7, GTF2H4, TUBA1B, NUP98, BUB3, SMC6, POTEG, TRAPPC5, ELP6, NFYC, RCC1L, MRTO4, DHX36, DIPK1C, SKA1, TRIM48, SNAPC4, RPS29, NSF, MRPS23, SRP9, RPL5, METTL16, ORC1, TOMM22, TXN, ICE1, ZFC3H1, MST1, SIN3A, KDM8, ZNF141, GIMAP4, TPR, TAF1B, EIF2B1, RPL18, CPSF4, RAC1, VPS35, SMC3, UBA2, RPL28, SNRPD3, CDK2, WDR7, PLRG1, DDX18, PPP1R14B, OIP5, RAD51, MRGBP, WDR43, CMPK1, PPAN, KMT5A, H2BC8, NOP58, WASHC2A, DDX20, RACGAP1, H2BC11, CCT5, ALG1, RTRAF, CDC27, LCE3A, SMAGP, ZNF468, SRP68, EXOSC6, UBA3, COX7B, EEF1G, POLA2, TTC4, CDC7, CELSR2, H2BC12, PABPN1, AARS1, SLC25A3, SEH1L, NDC1, GTF2E1, NOL12, SUGP1, CLNS1A, POP7, MCRS1, MRPL49, MRPL57, GTPBP4, GARS1, COPA, SSB, CDK7, H2AC7, PTPA, PSMD8, DOHH, SLBP, LSM2, DIS3, AP2M1, ERCC3, HEATR1, ATP6V1B2, TRA2B, CMTR1, VPS51, PFDN2, MCM7, EIF2S1, MRPL32, H2AX, HBD, CHMP6, ZRSR2, WDR77, GSDMA, NELFE, AAMP, U2AF2, PRAMEF18, RPL37, TGS1, ELP3, CD8B, PAK1IP1, PLK4, SUDS3, RTF2, RPS23, AHCY, RPS3, SF3B2, ATP6V1A, CUL1, POLR2H, USP8, YTHDC1, SMC1A, RELA, RHEB, MRPS5, ATRIP, PSMA3, NUP43, NMD3, TMA7, RAD51D, RMI1, OXA1L, IFITM3, MAP1LC3B, VCP, CTDP1, NELFB, EIF3H, TAF13, CPSF1, FDPS, HIGD2A, CNOT1, SEC63, CHAF1B, BIRC5, STIL, RPA2, PPP1R11, GEMIN5, EXOC3, CWC22, ZMAT2, MRPL36, URB1, ZNF492, NOP2, HSPA9, ATP5PD, MIS18A, RPS8, SLC39A7, OGT, RPS19, ATP6AP1, ACTR8, BRIX1, NIFK, MTBP, GTF2F2, RASA4, NDUFB7, PSMA4, TSR1, WDR33, H3C13, GNB1L, SARNP, BPTF, DDX52, DDOST, CACNG7, RPF1, RPL7, CHMP3, RABL2A, PGD, CENPA, TRMT5, SEC61A1, H2BC4, USP36, ANAPC5, VARS1, TCOF1, H2BC3, RPS25, HSPD1, FDXR, DUT, DCTN3, MMS22L, UBE2I, SF3A2, TPI1, PRPF3, RPL6, DDX23, KAT8, TMEM258, METTL3, WDR75, HNRNPC, MED27, PRMT1, BANP, RPS21, CADM4, PGAM1, ATP5MF, RNF8, RBM42, SART1, ATP5F1D, NAA25, CPSF2, POLE2, SPRTN, INTS4, WARS2, DHX33, TMA16, WDR5, HAUS7, RAD51C, TBCC, SAP30BP, MRPL35, TEX10, FIP1L1, COXFA4, PPAT, EIF2B4, VMP1, AHCTF1, EXOSC7, RHOQ, TFAM, TSEN2, PATE1, SNRNP70, FEN1, PFN1, LST1, WDR82, H2BC21, CTNNBL1, LCE1A, GEMIN4, WDR74, POLR1F, NOL8, NUF2, DCTN5, INTS11, GGTLC1, TMEM183A, GNL3L, RPL24, KANSL1, ARCN1, DCTN4, H3C11, COPS8, SNRPD1, NCAPD3, KARS1, PC, PSMA7, TBCD, DHPS, INTS8, INCENP, RSRC2, SNF8, TPRKB, ARL2, PSMC2, HNRNPL, EXOC1, EMC3, VPS28, PDCD7, MCM5, BYSL, PDCD2, U2SURP, ATP6V1H, CRCT1, ELL, ARIH1, SNRPF, CA5A, PI4KA, ILF2, IFNA21, SNIP1, CYP4F2, DNAJC9, MFAP1, TIMM29, EXOSC3, VPS13D, NUFIP1, IPO11, NXF1, ETF1, SUPT16H, NELFA, DTYMK, CYCS, H3C8, MARS2, POLD1, ATP6V0D1, POP1, GTF2H2, COPB1, RPL19, RPS13, H2BC9, DCTN2, GTF3C2, TTF2, SMU1, PWP2, GRPEL1, IMP4, RABGGTA, INO80, NCAPH2, PELO, DDX51, CEP192, YJU2, SFSWAP, TOMM40, MED11, MIS12, CIAO2B, RPS19BP1, NDUFA11, SNRNP27, CRIPTO, RPS11, CHAF1A, GOSR2, UPF1, MBTPS2, DHX38, SNAPC5, PYURF, UQCRH, BCCIP, SRPRB, MED20, NDUFS5, WEE1, PRPF6, TRAPPC11, NFATC2IP, TSEN34, VBP1, H2AC20, NUP93, EIF5, CCT6A, CARS1, SNAPC1, SYF2, EIF1AX, MED17, WDR12, PSMD2, PSMD3, NOB1, PTPN23, TCP1, ZNF559, ZNF407, SLC35B1, GBF1, EIF3A, RPS7, MIS18BP1, MARS1, NPAT, ATF4, SARS1, COG2, THOC2, LCE1E, NSA2, TAF8, EXOSC1, SCNM1, CTU2, KRT8, CENPM, PRELID1, CSTF1, RPS2, BACC1, UTP3, FBL, RPP14, EIF2S2, NISCH, CCAR1, RPL9, ZNF705G, DARS1, SAP18, NASP, RPL15, AURKB, ALG13, PMF1, SAE1, WBP1, KLC2, SRRM1, SRPRA, MRPS14, CDCA5, MRPL24, RPL27A, CIAO1, PRELID3B, PSMB2, COPS3, PISD, TP53RK, BUD13, RNPC3, NCBP2, ATR, PSMG4, CCDC174, TUBGCP3, RPLP1, CHTF8, SUPT5H, TIMM22, RPP38, FAU, PLK1, SMARCB1, RPL7L1, PWP1, NUP153, H2BC13, RPSA, IGBP1, POLR1B, POLR1C, KIF11, NUP133, SMC4, SDHD, SNRNP25, MRPS21, RPL26, CDK1, MED8, NLK, BUD31, SBDS, SMNDC1, UXT, SMG6, TBCA, DDX3X, TANGO6, ACTR6, HCFC1, DHFR2, FDX2, POLD2, UGT1A6, TICRR, EIF3F, ELP5, THG1L, EP400, ZPR1, UBTF, ATP23, POLR2D, RPS15A, H3-3B, NCAPG2, GEMIN8, PRPF31, ZNHIT2, SAMM50, SNU13, CENPE, EIF1AD, POLR3E, TBCB, MED29, ZCCHC9, USP39, CPSF6, CLDN22, SNRNP200, RPL10A, RNF4, SNRPD2, SLC9B1, NPLOC4, AK6, CDC45, NDOR1, PRPF38A, ELOB, POLR2B, ZNF331, RNF20, ATP6V0B, RAD21, TUBG1, UPF2, INTS2, DDX46, PSMB4, ZNF730, CNN2, OPA1, RRP15, NUP85, PKMYT1, EIF6, HJURP, NOL9, MRPS28, PPRC1, GEMIN7, MYC, NOL11, ABT1, XRCC6, PSMC5, THOC5, LCE5A, MAD2L2, ECD, CFC1, ACTG1, PSMA6, MAGEA6, POLR1A, USP17L5, RBM22, UFD1, CHMP4B, NGDN, MNAT1, COA5, POLR3F, NDUFB9, RSL1D1, POM121C, RNF123, MRPL9, BOP1, RPL32, ABCB7, UBC, HMGA1, AURKA, RPS27A, HSPA5, CENPI, SPAG5, KDM2A, COX6A1, RMP64, USP37, NHP2, USP10, FSAF1, RBM8A, NUBP2, PDPK1, TAF2, XRCC5, TSLIG1, TEFM, MSTO1, THOC1, RPS16, H2BC7, NUBP1, SEC61G, EFL1, MRPS22, TUBA3D, TIMM13, CEP131, CTR9, SFPQ, MRPL55, RPLP0, CWC25, PSMB3, EIF1, MMS19, DR1, CINP, RFT1, ECT2, FAM184B, CENPC, NAE1, NUP54, RACK1, COPS5, GJA3, NDUFAF8, AFG2A, CDC40, RPL23, PHB2, GTF2H1, NDUFB3, POLR2I, SRFBP1, RCC1, RAB1B, NOL7, URM1, GPR61, TAF5, GTF2H3, PPP1R7, PPP4C, OSGEP, AATF, POLRMT, COQ2, RBM28, VPS41, PSMC4, RPP40, H2AC16, YARS1, MRPL37, URB2, EXOSC9, PPP1R12A, LUC7L3, TRMT112, SENP6, H2BC18, NOLC1, MRPS16, SKA3, PGAM4, MRPL38, CHEK1, ATP6V1C1, NUCLEOLIN, RPL35A, TELO2, PSMB7, BTF3, RPS12, TFB2M, LRR1, GGPS1, MRPS27, PHB1, CWF19L2, USP5, SYVN1, PYM1, POMP, DNAAF10, RBM14, NOP16, AQP7, REV3L, CLP1, EIF3E, PIP5K1A, HIRA, NUDT21, RPA1, TAF1D, IPO7, MZT1, MED4, FSHB, ILF3, TAF1A, CENPL, ACIN1, EDN3, ATP5F1B, CLASRP, ISCA2, WTAP, TXNL4B, MLX, ANAPC10, ISG20L2, UQCR11, CCNK, HMGCR, METAP2, RPL31, MRPS35, CSTF3, DHX37, H2AC15, MRPL4, BMS1, PA2G4, VPS33A, RPL30, SMC5, NUP160, RFC4, SUPT6H, TPX2, DENR, H2AZ1, H2AC4, WDR18, SRSF3, CCDC107, NAA10, KRT86, WARS1, CHMP2A, PGK1, SRSF11, CEBPZ, SSU72, SPC25, GTF3C4, YEATS4, TAMM41, TBP, SHQ1, METTL17, UQCRQ, TOR2A, DDX5, RPS28, TTC1, DDX27, RBM25, ESF1, RBBP8, ISY1, GPS1, TCERG1, SNAPIN, PNO1, RPA3, YJEFN3, ARPC4, NARS1, MCM3AP, DHFR, CRNKL1, ATP5MG, DDX54, DDX41, BRF2, GMPPB, MRPL50, EIF4A1, TPT1, YAE1, ATP6V1G1, MED31, YBX1, LCE2B, PCF11, VIRMA, YRDC, EWSR1, AKIRIN2, RANBP2, HAUS3, TUT1, NCAPD2, PPP2R3C, SCYL1, TERF1, RRP12, PDRG1, MT1B, MAT2A, NIP7, NOC4L, IMP3, KANSL3, PAFAH1B1, PSMB6, MED9, MTPAP, ACTR10, MCM10, ATP5PB, TUBGCP6, TINF2, PNPT1, TSEN54, RPTOR, SPTLC1, ISCU, PDAP1, SRSF1, EMC7, LSM6, DDB1, FXN, LTV1, RPL14, CCNH, SNRPG, UBA52, POLR2E, LSM7, COX7C, CFAP298, KIN, MT1E, CDT1, CDC6, WNK1, MPHOSPH10, NOL10, ACTL6A, SEM1, RPS6, BORA, PKM, MCM6, FNTB, SF3B3, EIF3J, TRAPPC8, COG3, TADA2A, SGO1, CRLS1, DDX42, CAP1, UBE2D3, POLR2K, TARS2, SNRPC, GLE1, SEC61B, NKAP, CREB5, PPIL1, UTP15, COPZ1, RPL36A, UTP11, NAA50, HAUS8, RBBP5, MRPL21, DHX9, RPL37A, GABPA, AURKAIP1, PRPF4, SEMA5A, BCAS2, UBB, PSMD11, CLSPN, GINS3, PAF1, PRAMEF4, DHX16, RPL38, NAA35, POLR3A, POTEM, BDP1, COPS2, RNPS1, PDCD11, SOD1, TSR2, DUXA, TAF1, POLR2G, SF3A3, GTF3A, CSE1L, RIOK2, NUP88, PPWD1, TOP2A, TARS1, RTF1, POLR1G, PHAX, ELP1, RPL12, TAF12, EXOSC10, FOXD4, IGFL1, PAM16, EEF1B2, H2BC6, BRF1, UBE2M, CLEC18C, CIAPIN1, RPL18A, POLE, WDR83, PUF60, ATXN10, SKIC8, CSNK2B, YY1, MRPS11, MED6, SPOUT1, DDX21, SSRP1, PNKP, TRIAP1, POLR3C, CDC16, FBXO5, AFG3L2, AFG2B, TUBB, ZNF593, LSG1, RAE1, GINS2, POLR3B, PPP1R15B, GMPS, RNF40, BANF1, CENPT, MTOR, SACM1L, GTF3C5, SOWAHC, INTS9, OTOP1, H3-4, RBM10, ATP6AP2, CCT8, DYNC1H1, CPSF3, MTREX, MYBBP1A, STX5, GGTLC2, SRP54, NOC3L, RPE, PFDN5, B3GALT5, COG4, ZMAT5, EIF3I, WDR3, MAGOH, CCDC137, TONSL, WDHD1, DMRT2, BUB1, MED28, RPS10, VPS18, UBAP1, CHMP7, SON, PRCC, RAD17, TTC27, EEF2, NSUN4, RPL11, RPL10, SNRNP40, CDC20, TSFM, RBM39, CDC73, OSTC, RAN, DDX55, WDR46, PSMA2, NOPCHAP1, KNL1, TIMM10, DHDDS, RPS14, ZNHIT3, KIF20A, PCNA, MEPCE, LCE2A, RPL36AL, VPS25, DGCR8, DDX6, WDR55, SNRPE, YJU2B, MRPS34, RAMAC, SNRNP35, NOM1, EIF4G1, METTL14, CNOT3, NELFCD, TUBG2, MRPS12, NOP10, PHF5A, SF1, FARSB, POLR2F, RPS15, MOB4, NUDCD3, PRPF40A, IARS2, RNF144A, SMG5, HSP90B1, MT1H, POTEI, DDX24, MRPL14, GINS1, SNUPN, RRP7A, RFC3, SPRYD4, IK, SPC24, SNRNP48, MRPS10, YPEL5, ALG14, TUBGCP4, LARS1, MCMBP, ANAPC11, SRF, MED22, EEF1A1, BUD23, PNISR, EIF3B, MED26, ALG2, ESPL1, ERH, LSM5, NCAPG, NPM1, KRR1, SDAD1, NRBP1, SDHC, MED30, MED7, RPL8, COPG1, GRWD1, EXOSC4, UTP20, PMPCA, ZBTB17, GSPT1, PPP1R2, RPF2, ORC6, COPE, SPDYE1, PPP1R8, CHCHD1, TAF10, POTEE, NUP214, KCNMB1, PSMC6, IPO13, PPIAL4G, CENPW, EIF4E, SF3B1, POLR2L, EXOSC8, HAUS2, SPCS2, GPN2, NOP56, DBR1, TBCE, ZNHIT6, RBMX, RPL23A, FAM32A, RIOK1, RBBP6, DDX59, SDE2, SF3A1, MOCS3, NUMA1, TTI1, PRPF38B, DNTTIP2, MRPL34, TIMELESS, RPS24, GEMIN6, SRBD1, ALDOA, KIF4A, TIMM44, UBE2L3, PRPF18, GTF2A1, UTP25, LONP1, TOPBP1, HINFP, RPAP3, BCL2L1, CLEC7A, SPCS3, RBBP4, MRPL41, C19orf53, WBP11, THAP1, HAUS6, CCT4, KANSL2, MRPS25, MVK, GTF2H2C, H2AC6, NOP14, CDC42, PNN, NOL6, TRRAP, AARS2, DPAGT1, PSMG3, TRNT1, HNRNPK, CFAP20, SRP19, GTF2F1, UBA1, ZNF207, CXCL2, CRCP, NUP155, ATP6V1D, COPS6, METAP1, EIF4B, PRAC1, BCLAF1, RPL13, HSCB, SNAPC3, PFDN6, RPP21, RPAP2, RPS4X, SRCAP, ATP6V1F, COX5A, RPS20, FNBP4, DHX15, PCID2, RPL3, MAD2L1BP, UBR4, RPL35, DIMT1, PPP1CB, STX18, LETM1, EIF4A3, INS, SYS1, NRDE2, CAPZB, AQR, EIF2B5, DYNLRB1, NSMCE3, TBL3, TARDBP, SRRT, TUBGCP2, TTK, FARSA, SKP1, MRPL43, PTCD3, PCBP2, POLR3K, HDAC3, AGAP6, RANGAP1, XPO1, LSM10, RNF113A, INTS1, RBM19, ARMC7, SSBP3, C9orf78, PPIL2, MED21, USPL1, UBL5, ANAPC1, SDHAF2, WDR25, YKT6, RPL13A, PRC1, ANAPC2, SNRPB, NPIPA5, PSMG2, NDUFAB1, NEDD1, IFNL2, PPA1, MASTL, FCF1, TXNL4A, SASS6, MRPL27, ESS2, KAT5, MRPS7, CKAP5, RCL1, EPOP, CDK9, NOC2L, GAPDH, SRP72, EIF2S3, ITPRID1, NFS1, BUB1B, COG1, SEC13, PIK3C3, SMG1, PREB, PSMA1, GPN3, PMPCB, RNMT, PSMC1, DAD1, DMAP1, SRSF10, TAF1C, TIMCC, DPH3, MCM3, HAUS1, PPIA, PGS1, COPS4, TUBA1C, GFER, HYOU1, DYNC1I2, PPIE, THOC3, CCT2, DCLRE1B, NAT10, HMGCS1, HYPK, EEF2KMT, PRDM10, ZNF611, CDC26, CDC123, SUMO2, SBNO1, NSL1, NUP205, SMARCE1, ORC4, LAS1L, PRIM1, HTATSF1, GAR1, SRSF6, CIAO3, CTCF, GNL2, CASP2, ZC3H18, NEDD8, KIF18A, ZNF574, TRAPPC3, RNGTT, PSMC3, PSMD4, CENPN, H2AC12, TRHR, ADSL, RPAIN, TNPO3, TRMT10C, ANKLE2, UTP6, NRF1, LTO1, PES1, RPP30, TOMM20, BARD1, DDX49, POP5, COX5B, RAD9A, TRAPPC4, ZNF335, MDN1, RBMX2, LAMTOR3, GPN1, LENG8, CDC5L, ZBTB35, SF3B4, CCT3, PCBP1, SPDL1, NLE1, CHCHD4, PLA2G10, NUP62, COG8, MFN2, EIF3M, KRABD5, NOP53, MVD, PRRC2A, PRPF19, GNL3, RPN1, ZC3H8, ATP5F1C, RPS5, MCM2, TUBGCP5, SCFD1, HARS1, POP4, RTCB, EXOC5, RPS18, XRN2, PPP1CA, SYMPK, DNAJC17, DDX11, URI1, HSPE1, KPNB1, GTF3C1, SURF6, YARS2, EXOSC2, INTS7, RFC5, EAPP
Column: 12864_2021_8129_MOESM1_ESM.xlsx-FiPer_Slope-Gene

Genes (1621): CHMP4B, RPL37A, AATF, ZNF730, NSF, SMNDC1, CLSPN, CTCF, CUL1, COG2, RPS28, EXOSC5, CYCS, HSPE1, CSTF3, UBB, RPP38, MAP1LC3B, DDX5, SSRP1, ZRSR2, MED20, KCNJ12, VPS35, EIF1AX, NSA2, WNK1, WDR77, GUK1, PTCD3, POLR2E, CDC6, RRN3, PSMD14, PA2G4, BANP, ATP6V1G1, SNRPE, ELP4, PSMD1, CADM4, CHCHD1, ATP2A2, PRPF6, NPIPA5, VCP, TAF1A, PSMB1, URI1, PRAC1, UQCRQ, SNRPD1, SMC2, IFITM3, FIP1L1, NUTF2, ROMO1, CCDC86, TBCE, PPP1R14B, PAK1IP1, GINS2, RPLP2, POLA1, EEF2KMT, MVD, CCDC59, NCAPG2, CENPM, NSL1, ELL, EIF3B, EIF4G1, CTNNBL1, OPA1, CRIPTO, CENPL, COQ2, EIF3D, HSP90B1, CDK12, LUC7L3, CDC27, KCNMB1, PSMD6, NAE1, SRSF1, HAPLN2, AKIRIN2, RABL2A, VPS13D, MRPL49, GINS3, TOMM40, NAA10, TCOF1, RNF20, MMS22L, WDR55, RPS11, UBE2L3, TTC27, GRPEL1, PC, GIMAP4, PHB1, YARS2, TP53RK, MCM3AP, NOL12, MRPL55, AFG2B, PPP1R11, ACTR1A, NDUFB3, SIAE, TTF1, EXOSC4, SLBP, C19orf53, TPR, RPL17, NELFE, SUPT5H, NOP56, VPS33A, EIF1, RPL21, SLC7A6OS, SNRNP48, HNRNPC, NUP214, MRPS11, PNKP, URB2, UBC, INHBE, MTBP, NIP7, CSNK1A1, RBBP4, COXFA4, RPS23, CENPC, DDX52, COX5A, EXOSC8, MRPS28, IMP3, RAE1, WDHD1, MRPL24, HRK, PISD, PHAX, CHCHD4, COX7C, BUD13, GTF2B, ZPR1, NDUFAB1, PFN1, TTC1, CLNS1A, COPB2, CWC25, RPS5, TELO2, ZCRB1, GTF2H4, DCTN2, SRP72, SEC16A, NCAPD2, NOC3L, NDUFB9, KANSL3, CDT1, COPS4, CCT3, GEMIN6, TARDBP, DUXA, EP400, CDC73, DNTTIP2, KAT5, SNU13, PUF60, PRPF38A, DNAAF10, NAA25, POLD2, CDCA8, SRF, TFAM, INO80B, SBDS, RPL12, DDX21, CHMP6, RPS13, RTF1, CDC26, GFER, FAM32A, SRRT, BRIX1, NOP2, RNPS1, MIS18BP1, NGDN, COPS3, RAD17, BARD1, ECT2, SUPT16H, LSM11, TUBGCP6, BDP1, PPP1R15B, PTPN23, TONSL, SKA3, RCL1, FEN1, DDX11, USPL1, POP5, SNRNP70, GGTLC2, AQR, NUP205, GPN1, XPO1, PCBP1, DNMT1, SYVN1, RFC3, RBM48, HNRNPL, VARS2, IARS2, TGS1, MYO1H, GTF3C1, NUP133, RPL36A, ELP3, PRPF19, CCT5, PDCD2, ALDOA, WBP1, MRPL34, MED11, TUBGCP5, NUP54, UBQLN4, RPL35A, TSR2, POLR2D, TADA2A, PSMG3, RPP40, USP17L5, THOC3, NSMCE3, NOL7, MRPL37, YEATS4, BUB3, MED21, RPL27, UBE2D3, USP10, TRRAP, SRSF7, CNN2, EIF3M, RNF40, SS18L2, RFT1, NOC2L, TIMM29, CFAP20, HMGCR, E4F1, RBMX, SNAPC1, DBR1, SNRPA1, PPP1R2, FDXR, PSMA1, HBD, UBE2M, CENPK, NOP16, ATP6V1D, POLD1, ALG1, GON4L, TFB2M, RHEB, MT1B, ZFC3H1, TBL3, ANKLE2, RPL11, RPAP3, NFATC2IP, UTP23, MCM3, SEH1L, RNMT, AURKB, ORC1, PSMG4, SRFBP1, TSR1, SUDS3, RNF123, UBL5, ESPL1, RPS27A, BCAS2, SSB, MLST8, PSMA5, RNF8, NUP85, PRPF40A, EAPP, RPS6, DYNC1H1, DDX41, TAF6, SPCS2, ERCC3, SMC3, ZNF559, RPS15A, RSL24D1, EIF4A3, ZBTB11, RBMXL1, POLR2C, BMS1, CENPI, NCAPD3, IPO9, DDOST, MED17, MRPL41, HDAC3, CHAF1A, CINP, POLR3K, DSN1, PAF1, PRMT1, TRAPPC5, SF3A2, TFDP1, CASP2, BYSL, FBLIM1, ORC6, CRCP, VPS41, VDAC1, PRPF31, TSLIG1, TCERG1, PATE1, CWC22, RNF4, UBE2I, NOL10, NOP14, LAMTOR3, UXT, POLR1F, FNTA, SNAPC3, COX6A1, AGAP6, WDR12, DCTN4, RAB1B, PPIA, TXN, PRPF8, RRM1, PSMD12, ALG11, GTF3A, SMR3B, GMPS, AHCY, HSCB, PSMC1, NUDC, TTI2, NELFCD, URB1, SF3B1, TCF7, RPL6, BCL2L1, RPS8, NPAT, KMT5A, TRMT10C, EIF4B, RABGGTA, PRPF3, POMP, FNBP4, RAD21, VPS28, LCE5A, EBNA1BP2, SMG5, FDX2, SNRPD2, ANAPC2, CHMP2A, HSPA9, IFNL2, ORC4, KIF11, PPA1, SAP18, MED8, LTV1, RSRC2, POTEG, CHTF8, MED29, REV3L, YEATS2, CELSR2, RCC1, TRMT5, DDX51, POLD3, BANF1, TTK, RBM22, SDHC, RPSA, POLR2G, MRPS27, XRN2, PSMC3, USP36, RASA4, CYP4F2, RIOK1, XAB2, MRPL9, TAF8, PI4KA, FAM184B, SART3, WDR83, HIGD2A, SRSF10, EXOC1, RNGTT, CRCT1, SRSF6, SNRNP200, RPL27A, GTF2A1, OSGEP, SDHAF2, ATP6V0D1, POTEM, UTP6, YJU2B, NCAPH, PMPCA, SNAPIN, CCDC107, RPN2, RPA2, SF3B2, KRT8, PLK4, RBX1, NUP93, ICE1, NOP9, PRMT5, DYNLRB1, NOL11, UBA52, DDX59, SRP19, GEMIN4, CLASRP, MFAP1, SNRPG, ZNF468, EIF2S2, KCMF1, SCYL1, HYPK, RPL37, NFS1, HAUS5, SFPQ, BOP1, ALG14, CDC7, MIS12, POM121C, PDCD7, ELAC2, MAX, RBM8A, PRELID3B, TOP2A, RBM42, TBCA, DNAJC17, ACTR8, NCBP1, SPOUT1, PDRG1, SMG1, DTL, TIMM22, EIF2B5, NOP10, TUBA1C, UTP18, TUBG2, CNOT1, LETM1, SRCAP, TAF10, TUBGCP3, INTS9, KIF20A, TSG101, BPTF, USP8, TAF7, PRIM1, INO80, DDX56, NOL9, ANGPT4, PPWD1, MRPL4, NAA35, CENPW, MAGOH, FSHB, POLR2F, CDC23, INTS2, OSBP, MRPS25, MRPL14, DDX42, DNAJC9, CNOT3, SSBP3, SMU1, PSMB3, TIMM13, ZNF492, PRDM10, DHX33, TOP1, PGK1, GTF3C5, TINF2, SRSF2, DR1, CLEC18C, RPL9, SYF2, RPL36AL, C1QBP, SPTLC1, ATP6V1E1, STX18, NOM1, DONSON, PPIL1, THG1L, PELO, ALG2, CWF19L2, CIAPIN1, MARS2, SNRPB, DUT, EIF1AD, RPS19, TAF1B, SMC5, STIL, CENPN, LCE2B, CPSF4, VMA22, LAS1L, RFC5, LAMTOR4, MASTL, GPKOW, NDUFB7, CDCA5, ELP6, NCAPG, TRAPPC3, UQCR11, KIF4A, PPP1CA, HSPA5, COPE, ISCU, MCM4, HJURP, COASY, MRPS35, CEP192, GEMIN7, SRSF3, NUP107, GTF2E1, POLR3C, LSM4, SGO1, EEF2, MFN2, SARNP, PSMC6, PAM16, ABCF1, COQ4, RNF144A, TTI1, ATP6V1A, FNTB, BCLAF1, PTPA, CMPK1, WDR25, EWSR1, RPS19BP1, PYROXD1, USP39, VPS51, MED6, CTU2, XRCC5, GBF1, GPN3, MED7, NUP153, GTF3C4, PNISR, UBA1, PSMA4, INCENP, SF3A1, TAF12, ILF3, MNAT1, RRP1, DHFR2, PPP1CB, MTPAP, EMC3, CRLS1, LCE2A, RPL35, ANAPC11, LSM2, HINFP, ARMC7, MRPL27, ARCN1, SMARCB1, VPS18, KRR1, MED27, FXN, PNPT1, EIF6, POP4, YTHDC1, RFC2, COPS6, RPS15, CDC5L, UQCRH, RPTOR, LENG8, TBCC, C9orf78, ZNF207, TOP3A, COG8, RPP30, LCE3A, ZNF830, UPF2, SARS2, DMRT2, INTS4, GTF2H3, RBM14, NEDD8, MST1, INTS3, RBM25, CCT8, MED22, GTF2F1, SIN3A, SCNM1, CPSF2, UBE2N, MT1E, SF3B5, PPP2CA, SNRNP35, RPS14, SRRM1, GNL3L, GTF2F2, CIAO1, MRPL43, TCAF2, MED14, COPG1, WTAP, CA5A, RPL10A, DNAJA3, SNAPC4, SUPT6H, ALYREF, MRTO4, TAF2, TAMM41, DHX16, RPL23A, DPAGT1, CCNH, ADAT3, UTP3, TUBG1, RINT1, DPH3, RPL14, MED9, CDC123, ATP6AP2, RPL32, PIP5K1A, CLTC, TBCD, SPC24, RRP7A, EMC7, BUB1B, BCCIP, SACM1L, PAFAH1B1, SMC6, PGS1, PGD, RHOQ, NDUFS5, RRP15, RBM39, ZMAT2, MRPS18A, NPLOC4, ZC3H8, FBXO5, U2SURP, GRWD1, ABT1, GNL2, NACA, UBTF, ZNF593, PIK3C3, WDR74, PDPK1, FDPS, EIF4A1, TRNT1, STRAP, MCM5, EFTUD2, DDX20, DDB1, FOXD4, MED31, DDX23, ATF4, GPN2, DAP3, PSMD2, PSMA2, TXNL4A, SF3B4, ZNF407, DHPS, PYURF, HMGCS1, PABPN1, RPL31, LCE1A, IPO11, SUPV3L1, POLR1C, DHX37, TUT1, SENP6, FAU, ISG20L2, MAGEA6, COPS8, RFC4, TUBA3D, RRS1, DDX6, KANSL2, ANAPC5, MRPL10, HUWE1, RTEL1, GSPT1, TAF1D, TNPO3, WDR46, PPP1R7, POP7, SNAPC2, RAD51D, MRPS14, ATR, TEX10, NUP43, NOC4L, HNRNPH1, MED30, DDX27, MAD2L2, NAT10, ACTR2, TANGO6, RPS2, RPS7, NIFK, NUP155, DDX24, SPRYD4, KLC2, EIF3I, PMF1, NVL, RPL7, GPS1, ANAPC1, BIRC5, RBBP5, PREB, WDR43, NUP98, MAD2L1BP, NUMA1, TSEN54, LRRC37B, RPS29, PYM1, SYS1, VPS25, MRPS7, POLE2, YPEL5, RPN1, ERH, HAUS7, CLEC7A, NOB1, GGPS1, NAA15, XPO5, PLRG1, COPA, THOC2, DMAP1, PRPF4, SF3A3, SLC39A7, HEATR1, HGS, SKIC8, EXOSC10, SRP9, PRELID1, RPL28, RPS9, LCE1E, SF3B3, EIF3A, WDR70, GAR1, RPA1, PKMYT1, ATRIP, LSM7, NDUFA11, SPDL1, MTOR, NRF1, SDE2, PPIE, HAUS2, POTEE, OSTC, TTF2, IGFL1, PFDN2, RPE, SUGP1, EXOSC9, CDK9, CCDC174, POLR3F, ZBTB35, PABPC1, HNRNPK, MIS18A, HAUS1, TPX2, GOSR2, PAXBP1, TRHR, SAMM50, ARPC4, ZNF331, RPS12, POLRMT, TRMT112, TFIP11, ZMAT5, SLC35B1, COA5, ATXN10, DDX10, PCBP2, CTR9, RPL13, SYMPK, BRF1, RPL3, MCM2, TRAPPC4, EEF1G, COPS2, CEP131, SMG6, VMA12, MRPS12, DDX18, SNRNP25, UTP11, POLR2H, CDC40, NDUFA13, COX7B, MED18, STX5, CACTIN, HTATSF1, VPS72, RBM10, PSMC4, RPL22, PELP1, EIF4G2, RPL19, SKP1, CDC42SE1, SNRNP40, MRPL45, RPL13A, CLP1, CHD4, ZNHIT3, KANSL1, TIMM10, EIF3F, ABCE1, TSEN2, PPIAL4G, RPAIN, NUBP1, TMA7, U2AF2, ZNF611, SNAPC5, ATP6AP1, PPP1R8, TBC1D28, CENPE, ZNHIT2, EXOC5, GAPDH, CENPA, DDX47, DENR, SEMA5A, RPL36, LSG1, HNRNPU, PRCC, GEMIN8, TXNL4B, HMGN2, AFG3L2, ISY1, PHB2, DDX55, PNN, POLR3E, TUBGCP2, PFDN6, MSTO1, RUVBL1, PWP1, NXF1, DHDDS, RANBP2, TUBB, RPL8, TIMCC, CCAR1, SRPRA, KDM8, CCT2, POU5F1B, PRPF18, WDR7, TAF5, ATP6V1C1, NUP62, NDOR1, SURF6, SART1, IFNA21, EIF2B2, MRPS21, USP5, RACGAP1, CSE1L, RBMX2, POLR1A, COG4, MLX, COG1, MCM10, SDHD, XRCC6, LSM3, SMC4, ISCA2, POLR3H, MRPL57, DHX9, SPC25, TRIAP1, EIF3H, METTL16, NAA50, PNO1, TRAPPC1, RPL7L1, THOC5, ATP6V0C, RPA3, TICRR, MED28, SPDYE1, TRAPPC8, TARS2, RRP9, RMP64, CHAF1B, KNL1, CPSF1, B3GALT5, NDC1, RPL5, TBP, RPL34, ADSL, THOC1, SRP14, RPP14, NSUN4, MAD2L1, DYNC1I2, DIMT1, ARGLU1, INTS5, POLR3B, IK, RPS18, MT1H, GPR61, DHX38, ATP6V0B, ATP6V1B2, MRPL38, ERCC2, CDC16, DCLRE1B, SFSWAP, IGBP1, CDC20, POLR2L, SASS6, CCT7, KDM2A, NDUFAF8, MDN1, AURKA, PSMB6, RBBP6, MRPL53, WDR5, RACK1, NOPCHAP1, DAD1, WDR3, BNIP1, LSM6, SHQ1, MED4, SMARCE1, CCT4, WDR18, LIN52, SEC61A1, PRC1, EIF2S3, SMC1A, SSU72, WEE1, AP2M1, ESF1, NMD3, KTI12, SBNO1, CHMP7, NOP58, SLU7, EIF3G, WDR82, RABGGTB, JAZF1, ACTL6A, CCNK, POLR1B, ARPC3, CPSF3, NOL8, TAF1, RPL26, THAP1, INTS7, UBAP1, ELP5, PRAMEF4, EIF5A, ANAPC10, SNRPF, GINS4, TIMM44, HCFC1, RPF1, PSMD7, KRABD5, CFC1, PGAM1, HAUS3, CLDN22, ANAPC4, NPM1, RPLP1, ATP23, MRPL32, NAPA, PDCD11, ARIH1, EXOSC7, IMP4, GLE1, RRP12, DCTN6, DCTN5, UTP15, ACIN1, PCF11, MEPCE, COX5B, POLR2I, DDX3X, NFYB, RPL15, RPL18, URM1, CACNG7, SMAGP, RAC1, SLC25A3, EXOSC1, POLR2K, TMA16, RMI1, POLR3A, BUB1, RPS16, NELFA, CDK7, SAP30BP, AAMP, EXOC3, MRPL50, RBM19, DTYMK, CCT6A, MRPL36, RPL18A, SRSF11, PSMA6, KIN, EEF1A1, LSM10, WBP11, WDR36, MMS19, HNRNPM, PFDN5, PDAP1, OIP5, CCNA2, NISCH, WDR33, RPS10, SNRPC, PRPF38B, TRAIP, PPP1R12A, RSL1D1, TIMM23, NUS1, RTCB, RBM17, COG3, HSPD1, SUMO2, MCMBP, TRA2B, SETD1A, CENATAC, RCC1L, RPS21, RANGAP1, ATP1A1, GABPA, LRR1, SCFD1, NAA20, AHCTF1, RNF113A, RPAP2, PMPCB, TPRKB, BRD4, COPZ1, ARL2, UBA3, DHX36, TOR2A, RPP21, RPS4X, PPIL4, TSEN34, NLE1, WARS2, CMTR1, NUDCD3, MAT2A, ZNF705G, EDN3, RPL7A, NCBP2, PSMD11, AK6, RPS20, SKA1, CD8B, FBL, TAF1C, POLA2, SON, BRF2, SEC61G, RAD51, GINS1, MVK, SNIP1, UTP20, GTF2E2, DKC1, COX17, EIF5, POLE, GGTLC1, MOB4, CRNKL1, NCAPH2, FTSJ3, PSMB2, MCRS1, POLR1G, RPF2, EIF3J, USP37, EFL1, MRPL21, RPL30, PSMC5, RUVBL2, NKAP, RPL23, GEMIN5, AQP7, ACTR6, CCDC137, INTS8, RPL10, MRPL35, TOMM20, ABCB7, BRD8, ZNF141, EEF1B2, GTF2H2C, SNRPD3, CSNK2B, MBTPS2, POLR1E, TIMELESS, SRP54, NUBP2, INS, GNB1L, KIF23, TFRC, NHP2, POLR2B, GSDMA, PPRC1, HMGA1, SNW1, NUP88, DHFR, CSTF1, VMP1, PPAN, TERF1, YJEFN3, DHX8, SF1, RBM28, MYBBP1A, PES1, FARSB, BUD31, PCID2, CDC37, TOMM22, MRPS5, PSMB4, PPP2R3C, PSMG2, NASP, ATP6V1H, CREB5, NDC80, PPAT, METAP1, PHF5A, ORC3, TUBGCP4, TIMM9, TSFM, BORA, NFYC, ZC3H18, ATP6V1F, SPAG5, PSMD13, FCF1, METTL14, DIS3, METTL17, GTF2A2, CAPZB, CKAP5, TTC4, EIF2S1, AURKAIP1, MRGBP, GNL3, METAP2, MPHOSPH10, KPNB1, CDK1, HAUS4, TBCB, RIOK2, RPLP0, ZNHIT6, GTPBP4, UBA2, MRPS16, OGT, INTS1, CDC42, ALG13, TMEM183A, EXOSC6, TMED2, EIF2B3, PPP1R10, SNF8, PPIL2, TOPBP1, POLR1H, MAK16, ECD, PLA2G10, GTF2H1, SOD1, RPL24, PLK1, EIF2B1, DDX54, WDR75, CHMP3, SPRTN, OTOP1, MRPS10, DDX46, RAN, PCNA, ILF2, HAUS8, NUP160, SAE1, RNPC3, IPO7, METTL3, TRIM48, MCM6, BTF3, COPB1, TPT1, TMEM258, SNUPN, MRPS22, ACTG1, CACNB3, LYRM4, COPS5, PRRC2A, GMPPB, TRAPPC11, UQCRFS1, EIF4E, THOC7, RPS3, SRBD1, RPL4, OXA1L, LONP1, FSAF1, RBBP8, NRBP1, SRPRB, PRP4K, LST1, TCP1, EIF3E, CHEK1, RPS24, ZCCHC9, MRPS23, RAD9A, CDC45, PGAM4, RPL38, HAUS6, DHX15, MCM7, GJA3, UPF1, PRAMEF18, HYOU1, DNAJC8, LILRA6, YBX1, NUF2, ZNF335, MZT1, DOHH, NLK, TAF13, NOLC1, SLC9B1, EIF2B4, HIRA, DDX49, POTEI, TUBA1B, MRPL33, NELFB, AARS2, KRT86, KAT8, ACTR10, NRDE2, SRP68, YY1, CXCL2, KIF18A, DCTN3, YRDC, PSMD3, SEC63, MRPS34, SNRNP27, PSMB5, PSMD4, SEC61B, RELA, VBP1, PSMA7, CDK2, CCNB1, SPCS3, PWP2, GTF3C2, SEC13, ZBTB17, NEDD1, NUDT21, MYC, DBF4, CEBPZ, AFG2A, IPO13, RPS25, LSM5, TPI1, DNM2, PPP4C, ELP2, TIPIN, PKM, SDAD1, DGCR8, SOWAHC, MOCS3, EXOSC3, CAP1, PSMC2, RPAP1, TEFM, AIRIM, NUCLEOLIN, FARSA, EXOSC2, YKT6, PSMD8, NUFIP1, PSMA3, BACC1, UTP4, POP1, ETF1, UBR4, CENPT, CPSF6, GTF2H2, RAD51C, PSMB7, NOL6, MED26, CHERP, ZNF574, CTDP1
Column: 12864_2021_8129_MOESM1_ESM.xlsx-FiPer_Slope-hgnc_id

Paper: PMC8597285 (part 5 of 11)
